Paper: PMC12763944
Source: Rummagene, which extracts columns of genes from supplementary tables. Genes are given as human symbols even where the study used another organism, and not in the table's order.

Column: 12906_2025_Article_5194.nxml-Table_4-Target_gene
Genes (10): GRB2, SRC, PIK3CD, PIK3R3, TP53, PIK3R1, PIK3R2, PIK3CB, PIK3CA, AKT1

Column: 12906_2025_Article_5194.nxml-Table_5-Binding_energy_kcal_mol
Genes (8): PIK3R1, MT-CO2, NLRP3, PIK3CD, PIK3CB, IL6, PIK3CA, SRC

Column: 12906_2025_5194_MOESM1_ESM.xlsx-Sheet1-Table_S1_Detailed_information_of_the_289_common_target_genes_between_the_disease_and_the_compound
Genes (289): SRC, THRB, ANXA5, PARP2, BCL2, TYMS, PLG, EGFR, FKBP5, ACE, MMP8, CYP1A1, MIF, CDK4, ERBB2, IL6ST, CDK1, PGR, ACACA, OPRM1, TNFRSF1A, CYP17A1, CD38, PIK3CD, MAP3K7, EPHB2, GSK3B, HTR1A, F2, CDC42, NLRP3, PRKCH, GRIA1, ATOX1, CAT, MTTP, INSR, GSTP1, CDK8, GRB2, FASN, JAK3, CBS, ACP1, F13A1, AR, CACNA1B, PIK3CG, RHOA, LDHB, HDAC1, ABL1, PIK3CB, HTR2C, ALOX12, RAF1, PTPN11, G6PD, SELE, TLR8, MAPK14, NTRK1, NQO1, PRF1, VCAM1, HSPA1A, ALOX5, TSPO, PRKCB, PTGS2, TLR4, P2RX7, ATM, SMO, PTGER3, CTSD, DPP4, EPHA2, TDP1, SERPINA1, GABBR1, BTK, CTNNA1, XIAP, F10, CCKBR, SYK, PRKDC, DRD1, PSEN2, MAOB, GSTM1, FAAH, VCP, ESR1, PRKCA, LCK, XDH, MAPK1, CTSL, TGFB1, FPR2, CA4, PDE3B, SLC6A2, PLA2G2A, CFTR, MAP2K1, STAT1, HSP90AB1, MTHFD1, NR3C2, FGFR2, CCND1, CACNA1C, ICAM1, MMP2, LRRK2, AVPR1A, PRKCD, CASP3, TACR1, MMP3, F11, TBK1, ALDH2, TOP2A, PSMB5, FABP5, ITGAL, AKT1, MAPK10, GC, LDHA, MPO, FLT4, PTPN6, CHRNB4, PTK2, DNMT3A, SLC6A4, TLR9, NAMPT, ALK, DHFR, MAOA, PREP, HDAC2, RELA, TERT, AHR, OAT, KCNMA1, MDM2, GRM5, PTGER2, DRD2, CD1A, EDNRA, CASP1, HIF1A, CCR1, CXCR1, ADORA2B, RAD51, FLT3, TEK, CCR4, PPARD, SLC6A3, CCL5, HRH1, RAN, VDR, TRPA1, EIF2AK2, ADRB3, KIT, S1PR3, PTAFR, PTPRC, ARG1, CHUK, PARP1, HSP90AA1, ALB, MTNR1B, CASP7, TDP2, ATR, ADAM17, AGTR1, CXCR3, SLC2A1, FYN, CMA1, ITK, FABP3, LYN, CSNK2A1, MMP9, PPARG, STAT6, CTNNB1, CCR5, BMX, HMOX1, HTR2A, PKM, CD209, EZR, GLI2, CCR8, PIK3R1, HTR3A, CNR1, PLAT, BRAF, CHRNA7, SOD2, ZAP70, ADRA2B, ABCB1, MAPT, CRHR1, SNCA, MTOR, ELANE, MCL1, CTSB, ADH1C, FTO, GCDH, NOS2, TLR7, CYP2C19, RNASE3, NOS1, MAPK9, IDO1, FLT1, TGFB2, TTR, ACADM, IL2, CDK9, PPARA, CXCR2, F7, RAC1, APOB, TNF, CTSS, EPHA4, NR3C1, BCL2L1, SLC18A2, OPRD1, BCHE, ALOX5AP, HCRTR1, MAP2, ESR2, SCD, ADRB2, APP, NQO2, RET, STAT3, PDGFRA, HCRTR2, FABP1, MMP13, PIK3CA, MMP1, IGF1, IKBKB, TYR, TRPV1, SIRT1, ACHE, PLA2G4A, AXL, KCNA3, NOS3, CYP2D6, MAPK8, MAPK3, CDK6
